Gene lists read by software from the paper's tables and supplementary files (Rummagene). Names were converted to human gene symbols, whatever the organism studied; row order is not kept.

Genes (9): BAX, BTBD7, LIN7A, LZTFL1, MACC1, PIK3CB, RUNX2, SNAI2, SRPK1
Column: biomedicines-09-01494.nxml--Target
Caption: Various other examples of miRNAs implicated in cancer invasion and metastasis are shown in **Table 8**  The miRNAs implicated in invasion and metastasisLIN7APIK3CBBeclin1 and ATG5Exosomal miRNA targeting breast cancer metastasesRUNX2SLUGVE-cadherin/ZO-1Zonula Occludin-1 (ZO-1)Affect EMT via e- cadherin/vimentinLZTFL1MACC1BTBD7IL8, IL11, DKK-1, RUNX2, CDH11, CTGF, ITGA5, ITGB3BAXSRPK1

Paper: PMC8533183
